Paper: PMC3543322
Gene lists read by software from the paper's tables and supplementary files (Rummagene). Names were converted to human gene symbols, whatever the organism studied; row order is not kept.

Column: pone.0054219.pdf-1-Gene
Genes (41): HSPA1B CXCL1 RIMS3 HSPA1L CHAC1 MT1M STC2 ERRFI1 EGR1 CCL20 RELB SLC6A7 ANGPTL4 PKD1L2 GADD45A IL11 IL7R MIEF1 PHLDA1 MALL IL6 MT1F AREG SH2D1B COLQ GPR87 HSPA2 PTGS2 CXCL2 EREG F3 AMIGO2 C1QTNF5 HSPA1A CLDN1 DNAH17 MT1X IL1B BIRC3 PADI1 IL20

Column: pone.0054219.pdf-2-Gene
Genes (29): CACNB2 SLC7A11 CGA CA9 LAMP3 CHAC1 SV2B FGF21 HCAR3 LCN2 SUSD5 AGT EEF1AKMT2 ECM2 FAM167A ANGPTL4 HSPA2 ASZ1 KLHDC7B DHRS2 ACTG2 CA12 MAMDC2 UNC5B WDR86 MT1M INSL4 IL6 TIMP4

Column: pone.0054219.pdf-3-Gene
Genes (37): PKD1L2 SPRY4 PSCA AKR1C1 SERPINB4 CACNG6 AGT DQX1 CHI3L1 ITGB3 SV2B PTGS2 PDZK1IP1 GEM C1QTNF5 ACTG2 SLC5A10 NTS CCL26 SLC39A8 RIPOR3 CYP1A1 LCN2 EHF FRMD3 BDKRB1 LRG1 CXCL2 TOGARAM2 SPON2 MMP1 SERPINB3 SPINK4 ANO2 TMEM45B CP MIEF1
